Gene lists read by software from the paper's tables and supplementary files (Rummagene). Names were converted to human gene symbols, whatever the organism studied; row order is not kept.

Genes (8): CCL5, CSF1, CXCL1, CXCL12, CXCL2, IL6, PTGS2, TNFAIP6
Column: szac054_suppl_supplement_table_1.docx-0-Gene_name
Caption: carried out using SYBR Green (Bio-Rad, Hercules, CA, USA) and primers (Invitrogen) listed in **Supplementary Table 1**  Click here for additional data file

Paper: PMC9492159
